Paper: PMC2584962
Gene lists read by software from the paper's tables and supplementary files (Rummagene). Names were converted to human gene symbols, whatever the organism studied; row order is not kept.

Column: 6604725a.nxml--Unnamed_3
Caption: Comparisons of fold changes determined by microarray analysis and real-time PCR are shown in **Table 3**  Modulation of gene expression as detected by microarray analysis and real-time PCRFold changeGeneLATS2GADD45BMDM2PIM1TP53CCNA2CCND2
Genes (7): CCNA2 CCND2 GADD45B LATS2 MDM2 PIM1 TP53
